Source: Rummagene, which extracts columns of genes from supplementary tables. Genes are given as human symbols even where the study used another organism, and not in the table's order.

Genes (24): ACER3, ACSL4, ASAH1, CERS2, CERS4, DGKG, DGKQ, ITPR1, ITPR2, ITPR3, PLA2G4A, PLA2G6, PLCB1, PLCB2, PLCB3, PLCG1, PLCG2, PLD1, PLD2, S1PR1, S1PR4, S1PR5, SPHK1, SPHK2
Column: 12974_2025_Article_3464.nxml-Table_1-Genes

Genes (26): ACER3, ACSL4, ACTB, ASAH1, CERS2, CERS4, DGKG, DGKQ, GAPDH, ITPR1, ITPR2, ITPR3, PLA2G4A, PLA2G6, PLCB1, PLCB2, PLCB3, PLCG1, PLCG2, PLD1, PLD2, S1PR1, S1PR4, S1PR5, SPHK1, SPHK2
Column: 12974_2025_3464_MOESM1_ESM.pdf-1-Gene

Paper: PMC12117946
